Paper: PMC7348167
Source: Rummagene, which extracts columns of genes from supplementary tables. Genes are given as human symbols even where the study used another organism, and not in the table's order.

Column: JCMM-24-7814-s001.docx-0-ARRB1
Caption: against GAPDH mRNA levels. The primers used for real‐time PCR are provided in Table **S1**  Supplementary Material  Click here for additional data file
Genes (5): ARRB1, ARRB2, BAX, GAPDH, IL6
